Paper: PMC13544501
Gene lists read by software from the paper's tables and supplementary files (Rummagene). Names were converted to human gene symbols, whatever the organism studied; row order is not kept.

Column: ALR-16-1012-s001.docx-1-Biomarker
Genes (19): EGF CCL20 CXCL9 IL9 IL6 IL5 CCL2 IL17A CXCL1 CCL11 IL2 CCL3 IL13 IL10 CXCL11 TNF IL4 IL17F CCL5
